Paper: PMC11891236
Source: Rummagene, which extracts columns of genes from supplementary tables. Genes are given as human symbols even where the study used another organism, and not in the table's order.

Column: DataSheet1.pdf-8-P44
Genes (7): ARHGEF7, CASP1, GTF2H4, SRFBP1, ST13, TP53, ZNF398
